Gene lists read by software from the paper's tables and supplementary files (Rummagene). Names were converted to human gene symbols, whatever the organism studied; row order is not kept.

Genes (7): ALKBH5, FTO, VIRMA, WTAP, YTHDC2, YTHDF1, YTHDF2
Column: 18_2024_5119_MOESM9_ESM.docx-0-Gene

Genes (15): DDX4, DMRT3, GAPDH, ID4, METTL3, NANOG, NANOS2, NANOS3, PIWIL4, POU5F1, PRDM1, SOX17, SOX2, TFAP2C, ZBTB16
Column: 18_2024_5119_MOESM9_ESM.docx-3-Name

Genes (13): ADGRA3, CD24, DDX4, G3BP1, MAP1LC3B, METTL3, NANOG, POU5F1, SOX2, THY1, WTAP, YTHDF2, ZBTB16
Column: 18_2024_5119_MOESM9_ESM.docx-5-Antibody

Paper: PMC10873452
